Gene lists read by software from the paper's tables and supplementary files (Rummagene). Names were converted to human gene symbols, whatever the organism studied; row order is not kept.

Genes (7): CCL2, IL17A, IL22, IL6, NLRP3, PDGFB, TNF
Column: biol-2020-0059.nxml--Gene
Caption: TRIzol reagent and transcribed into cDNA according to the reverse transcription kit. Primer design (**Table 1**)  Primer sequence and product size of real-time PCR analysesForwardIL-1βIL-6IL-22IL-17ATNF-aPDGFBNLRP3MCP-1RelA

Paper: PMC7747499
